Paper: PMC9448678
Gene lists read by software from the paper's tables and supplementary files (Rummagene). Names were converted to human gene symbols, whatever the organism studied; row order is not kept.

Column: 41593_2022_1131_MOESM4_ESM.xlsx-Supplementary_Table_3-gene
Caption: The canonical microglia markers GPR34 and IBA**1**  Supplementary Table 1. RNA-seq normalized counts, related to Fig. 1. Gene-level counts per sample normalized to library size (transcript per million). Samples, in triplicate, include Day 0 iTF-iPSCs, Day 9 iTF-Microglia (PBS-treated and LPS-treated), Day 15 iTF-Microglia and Day 9 Brownjohn-iMG (PBS-treated and LPS-treated). Columns are: Ensemble gene ID (ensembl_id), gene, all samples. Supplementary Table 2. RNA-seq LPS differentially expressed genes, related to Fig. 2. Differentially expressed genes from comparing expression levels of LPS-treated cells with PBS-treated cells in Day 15 iTF-Microglia (first tab) and Brownjohn-iMG (second tab). Columns are: Ensembl gene ID (ensembl id), differentially expressed gene (gene), average expression over all samples (base mean), effect size estimate PBS versus LPS (log2 fold change), log2 fold change standard error, P value from two-sided Student’s t-test and adjusted P value. Tab 1 is iTF-Microglia, tab 2 is Brownjohn-iMG. Supplementary Table 3. Primary screen phenotypes, related to Figs. 4 and 5 and Extended Data Fig. 6. Phenotypes from survival and FACS-based screens (survival, activation and phagocytosis) are listed for all genes targeted in the H1 library. Columns are: targeted transcription start site (index), targeted gene (gene), knockdown phenotype, P value from two-sided Student’s t-test and the Gene Score (product of phenotype −log10(P value)). Supplementary Table 4. RNA-seq, differentially expressed genes as a result of PFN1 overexpression in iTF-Microglia, related to Fig. 5. Differentially expressed genes of Day 8 iTF-Microglia overexpressing two different PFN1 sgRNAs compared with nontargeting control sgRNA (NTC). P value from two-sided Student’s t-test. Supplementary Table 5. CROP-seq pooled sgRNA library, related to Figs. 6 and 7. Sequences for sgRNAs in CROP-seq pooled sgRNA library. Columns are: gene targeted for CRISPRi knockdown (target.gene), sgRNA short name as used in the paper (sgRNA.name) and sgRNA protospacer sequence (sgRNA.sequence). Supplementary Table 6. Overview of CROP-seq results, related to Figs. 6 and 7. Supplementary Table 7. CROP-seq cluster differentially expressed genes, related to Fig. 6. Differentially expressed genes (DEGs) for each UMAP cluster (1–9) compared with all other clusters, only positive values included. Columns are: gene, cluster, average log2 fold change, P value from two-sided Student’s t-test, adjusted P value. Supplementary Table 8. CROP-seq target gene cluster proportions, related to Fig. 7. Relative proportions of cells in clusters (rows) with an sgRNA targeting a given gene (columns) normalized to nontargeting control proportions (NTC). Supplementary Table 9. CROP-seq knockdown versus control differentially expressed genes, related to Extended Data Fig. 9. Differentially expressed genes, calculated using Student’s t-test, between cell with CRISPRi knockdown and nontargeting control (NTC) sgRNA [...]
Genes (2309): NME1 PKDCC PRKCZ PRKACA HIPK4 F9 PRSS8 HTR1F OAZ3 MAP3K9 CTSF MAP3K5 AKAP4 EPHB3 SLC3A1 PPP1R12C KCNK2 MYO3B ADH1C MTMR10 PTPN5 PPIG PTPN1 IL4I1 CDKN2A PADI4 LALBA CDK1 PDLIM5 CDC42SE2 ATP5F1A CMA1 LHCGR RPS6KA3 MMP7 RAMP1 SAR1B PPEF1 HIBCH SLC7A3 DRD3 EPHA2 PPEF2 STK40 KARS1 ITGA4 PTGR2 TAS1R2 ACAN GRK7 CDC14B ILK TPMT HBA1 GRIK2 PYCR3 CROT ACP2 SULT2A1 TLR2 HS3ST1 CTSG KCNN4 AADACL2 KCNH7 PTPN18 DMPK ABAT NEK9 FABP6 PIK3R3 KCNE1 PLK3 TESK2 CTSV CRH TNS2 PYGM PRKAG1 PADI2 PPP1R14C OPRM1 PRKRA FLT3LG PLA2G7 PPIF BBOX1 ZAP70 PTGER2 ISG20 ELOVL4 HEXB PRKCD WDSUB1 HIPK2 CALY TRAPPC6B OPRD1 TXNRD1 CEL PPP1R8 CDK3 VTN PTPRA TPH1 MERTK H6PD PNPO HLA-B ATP6V1C1 NCAN NQO2 PANK2 ALPG PGLYRP3 FGB PTPN12 DRD5 PAPSS1 PTPN22 GAK MAT1A MAN2A1 TMPRSS15 MAK CYP2D6 WHR1 PTPRG TBXA2R CHIT1 TMLHE MMP27 STK11IP PI4KA TNNI3K FNTA SLC36A1 APOE SPR CALM3 TEK CARTPT TRIB3 SUOX PPP1R1B UGP2 MAPKAP1 MS4A1 DDAH2 CSF1R RTCA CTLA4 KLK6 GGPS1 OXT CKMT1A HPRT1 CASR RALA AURKAIP1 SSB DUSP3 TGFBR1 RIOK3 PDK2 STK35 PPM1G QDPR CXCR1 SRPK1 MYL6B INPP5F GDI1 ARL1 NT5C ALDH9A1 MAP3K3 GPT2 TPSAB1 CYTH2 KCNQ2 GPX3 PLA2G1B YARS2 MMP17 WNK3 CA8 AMY2B LAT MMP26 TAAR1 NDUFA1 MAP2K3 CPB1 PTK2B PTH GLDC PIP5K1B PDGFRB PAK5 SSTR5 ACACB CLK3 FNTB GRIA1 MASTL GOT2 HIBADH TAOK3 TLR8 NUAK1 AXL RABGGTA MYH14 INPP1 GLUL SLC16A2 ADAM33 ACVRL1 CIB3 CYP2C8 SNU13 PARP15 DGKD B4GALT2 KCNN3 DOLPP1 RETSAT CDK10 RPS6KC1 NAGK SPTLC1 CD55 HSD11B2 C1R ABL1 NDUFS2 MAP3K15 LCN2 INPP5J C17orf75 TAOK2 SDHA MMP28 FPR1 CSNK2A2 LMTK1 CTSL PPP2R2A STYK1 SSTR1 DHRS4L2 NDUFV2 FCGR3A CTDSP2 ITPKB MAPK8IP1 CALM1 IYD SLC6A8 VWF RPS6KB2 TUBB2B KDR PTPDC1 FLT3 LCMT1 GBA1 SBF2 HASPIN MC2R ENOPH1 CYP3A5 PKIB MKNK2 GRK3 TARS1 PTGDR NEU2 PPM1M LIPF AHCY RBP3 PKMYT1 SRR INSRR P4HTM C5 PIK3C2B IL6R PRX PPP1R14D BMX CDA TAB1 OAZ2 CMPK1 HMOX2 FCSK CHRNA1 SGPL1 KCNMB3 ST14 DUSP16 CHM PCK1 MMAA GNB1 CFL1 APRT STK25 ARL3 PHKA2 IBTK IRAK4 PITPNA GNE SCN2B SCYL2 HTR1B ERBB4 CILK1 SCNN1G NAGLU KCNH2 DAPK1 GZMB DCXR S100B AVPR2 PCSK2 CACNB1 CHRNA2 AK4 ACTR2 B4GALT1 HRH3 MTAP MAN1A1 PAK6 DBH KCNN2 CA7 RDH12 S100A11 CAMK2B PPM1L GSK3B GART TCN1 PPP2R5A BACE1 LIPT1 PADI1 CERKL BST1 TLR7 MGST2 ESRRG STK39 PGK2 CHKA MMP12 PRKCI PDHB STK33 CYP2C9 PDE3A TUB TSSK4 SKP2 S100A7 IDH3A PLOD2 SIK1 TSSK2 GABRA1 MAP3K7 PLPP2 NPC1L1 CALR OXCT2 GABRR3 KCNJ1 SPTLC2 OBSCN PPP3CB GABRD SERPINA5 GLTP FTCD ROCK1 ERBB3 GLRA2 ADRA2C MAGI2 PPP1CC TRDMT1 CHKB CLPP COL2A1 EIF2AK1 MAPK15 AGTR2 PDC ULK3 ACADS NRGN AK8 SIGMAR1 PAK1 TUBB1 PSPH RIPK4 NDUFA9 NAGPA CAT OXSR1 SLC1A1 ARF6 WNK1 UROD SLC6A4 ALDH5A1 MAP3K12 FBP1 STMN4 MTNR1A NME4 PDK3 PYCR2 TAF1 UGCG SLC6A9 CDK11B LRRK1 ACVR2A HLA-A CD33 EPM2A DGKA CDC7 SCN10A ACVR1B PHGDH F13A1 TPD52L3 PPP2CB MYLK3 DUSP18 PPP1R3E DGKB BMPR2 SH3KBP1 FGA MAP3K2 KCNJ11 NR1H3 PDE8A SLC25A6 BRDT ERN1 DCPS CRYBB1 ETNK2 PTP4A2 EPHA6 GLRX2 SLC1A2 CA12 DSTYK PRP4K DYRK2 BHMT2 IMPA1 PACSIN3 HSD17B10 CDC42BPA CHUK DUSP19 DYRK1B DLAT DYRK4 ENPP2 SCN5A SHMT1 WARS2 IRAK3 EPHA4 TNIK DPEP1 PADI6 SLC6A5 HRH2 NR3C2 TTN CELA1 FARSB SLC25A18 PIK3AP1 SHARPIN PAPOLA GCSH CLK4 RSL24D1 MOS THAP12 PNLIPRP2 PPP3R1 IGSF10 IARS2 CHRND GLA DRD4 GRIA2 MAP2K2 PFKFB1 HPX CDK19 FXYD2 FN3KRP STRADA DHCR7 L3MBTL1 PASK PIK3CG CHRNB1 PADI3 SCN1A ME2 RIPK1 SULT1B1 DGUOK GRIN1 MAPKAPK3 SIRT3 SLC7A1 CCL8 SLC12A7 NTSR2 MAP2K1 CSNK1D KSR2 WNK2 ACY1 CAMKK2 ACVR2B GRM7 AKR1A1 PANK1 DCTD ADRA1D RDH14 KRT12 PPP1R26 PKN3 FSHR ATP5F1C ELP1 IRAK1BP1 TYRO3 PSTPIP2 TPTE2 TNNC2 CD3E SQLE BRD3 TRIB2 UQCRQ KIT CHRNA4 PPM1F CNR1 NDUFS4 DOK1 DRD1 PTPN2 AANAT CDK14 GUK1 TRAPPC5 CLCN2 MAPKAPK2 PRDX6 PRKG1 EFNB2 CSK VARS1 TPK1 ALLC ABCG1 ARPC5 GFUS ADCK5 NMT1 LGSN MAP1A SLC25A22 HCN2 SCTR PPP1R12A AKR1B10 SLC7A8 VRK1 DLD PTPRK MAPK10 SIRPA RDX PLA2G2D TK2 GCAT MAPKAPK5 DUT TWF2 TXNDC12 SGK1 MMP24 PTPN6 ROCK2 SLC18A2 INPP4B SOAT1 RBKS FAH CAPN1 CYSLTR2 NDST1 RAMP3 GLYAT GLUD2 SUCLG2 AGXT2 HSD17B6 SLC12A1 GRIK5 CA2 KCNK3 SYNC GABRE SLC8A1 LRAT PRKCQ GAPDHS PIK3C2A MTMR11 MSRA ECE1 PCYT1B NDUFA7 CA3 HAO2 MAP2K6 GRM2 PNKP PPP2R3A DGKK C1QC CAPNS1 AURKA DARS1 CD46 CRAT RARG EPN1 GUCA1A CYP4A11 GPR18 GNG2 RNASEL SDS PPP1R2 MMAB ZFY HSPG2 LAMTOR3 DUSP11 PIK3R1 CDK4 ACOT13 ITPKA TACR1 KRT7 KDM5D CDKL4 MAPK6 ABCC8 MAGI3 TAP1 ATM PPFIA1 MTMR1 NPR3 C1QA ATR CLPB RXRB BLVRA EIF2AK2 SERPINB6 CS GABRB2 NMRAL1 EPHA7 TST PLEKHA1 TRAPPC3 CYB5R1 QPRT CDK5R2 GABRA4 LGALS9 PKM SLC16A4 RAMP2 PPA1 LYZ TLK1 SLC22A6 C3 IDH3B SLC22A5 MASP2 TLK2 CCT3 GCGR VKORC1 OAS1 ALDH18A1 PAH SLC2A2 SCN3A INPP5E GSS TBXAS1 SULT1A1 MAPK8 GRK1 PAK2 PPP1R10 CUBN CRB2 ELANE TRAPPC6A PPIA CDKN2C RYR1 RFK MAST3 AKAP1 GALK1 PRKCA ALDH1L1 HCK KYAT3 NMT2 PRDX5 PIK3R5 TUBA1B PPP1R21 DTYMK IL11RA BRD4 GNRHR GRK5 EPHA1 PFKFB3 CKS2 MAP3K4 MMP1 HTR1E CLK1 CA5A CACNG1 AURKC CRP MVK SERPINB2 ACACA CPA1 PTPN9 DUSP14 IL5 ACSL4 GALE TUBA8 PTDSS2 DHRS11 MELK ADRB2 LAP3 PTPN13 OTC MCCC1 HRH4 CES1 CA1 MAPK14 OGFOD1 CD3G HTR1D C4A STK17B GABRA5 RAB7A GABRB3 KYAT1 MMP20 CYB5B BLVRB GABRA2 PRSS3 NTRK3 STK32B CHRM1 AKT3 SBF1 MADD DDR1 CASP7 PTPMT1 GIT1 ENPEP PTPN14 KCNJ3 DUSP15 SLC25A12 PDE4B PNMT CYB5A EPHB1 ETNK1 CHRNG PLIN3 PAM PPP1R13B HPD PPP6C PRKACB SLC6A1 PPP1R3F PTGER1 STK24 GRID1 ART1 PTS BRAF GGCX AKAP10 GABRA3 AKAP6 GPD1 GALNT1 CD209 EPHA10 ULK4 ATP4A CLCNKA MOK UCKL1 COX8A SFTPD C4B RYK PTPN3 MUSK FGFR1 SIGLEC7 VAMP1 HK2 RIPK3 NDUFB3 OGFOD2 ALPK2 ADRB1 ACSL1 CYSLTR1 P3H3 TRAPPC1 PRODH UHMK1 CDKL5 GSTA2 CTSH NRK NDUFB7 CEACAM1 GLYATL2 SDF2 UBA1 CDK18 ATP2C1 PPP2R5B MMUT BAG1 GUCY2C NCOA5 LY96 MYO1D SLC9A1 SLC25A13 ADRA2B MAP2K5 TWF1 PTGS1 PHKG1 ACP6 GABRG1 SLC16A5 NLK NPY2R PPP1R12B AURKB PCYT1A COX5A NMNAT3 FGFR3 SCNN1B NEK8 CAMK2N1 FOLR2 SLC12A5 MTMR3 CACNA1S PPP2R5C PDIK1L PIM3 SRPK2 DYRK3 CSNK1A1 S100A13 GABBR1 B4GALT3 ABO PIP4K2C PRKX GLYATL1 SPHK2 PDPK1 PTPRF SOD1 TGM2 C1S GKAP1 AKAP8 BLK STKLD1 HK1 HRH1 CHRNA10 GNGT1 DDX39B F7 PTPRN MAST4 PPP5C PI4K2A LDHAL6B GABRP LIPJ SUCNR1 PANK3 ME3 SLC25A4 MMP3 TRAPPC2 ADRA2A ADCK1 PDE4C PTGER4 MAPK4 ACADSB MARK3 ALK DBF4 AKAP11 IL2RG PRKD1 PPP2R2C SMG1 CDK15 OPRL1 NEK11 MR1 GMPR MAP3K14 NRIP1 RPS6KA2 MTR LCN9 MAP4K4 EPHB4 TRPM8 PTK2 TREM1 PIPOX GCA PTPRE MARK1 PRKD2 NDUFB6 AAK1 RIDA LTA4H EEA1 SSH3 NDUFS1 MAOB PKN2 TF PTPN7 TNFSF11 LPA CBS FST UCK2 KCND2 CACNB2 SNAP25 MTM1 SERPIND1 ASGR2 MCCC2 F3 SNAP23 ALAS1 ATP5F1B LIMK2 RPS6KL1 VRK2 CDKN2D APOH PANK4 PARS2 GRID2 KCNJ6 NR1H2 DDAH1 PIK3C3 NDUFA6 CELA2A PREP FGF4 SLC12A4 FRK THNSL1 NME5 TAT SMPD4 STK17A CDK5R1 HS3ST3A1 COX7C DSTN EEF2 CAMK1 NAGA TUFM HIPK3 SCLY SLC25A20 GLIPR2 FDXR BMPR1B KCNA4 NDUFA2 F2 SLC1A4 PRPS1L1 ATP8A1 SBK2 PTEN GSTO1 FPGS GPX1 PHKA1 DNPEP ENPP1 PSAP NISCH PDXDC1 ALPK3 MAP2K4 SRPK3 GSTK1 MGST1 MAP4K3 GLT6D1 CHEK2 CLPS PPP2CA CDK11A ITPA PECR CYP2C18 KCNJ8 ITGAL KCNK9 PDE3B DAPK3 ALDH3A1 SPIRE2 OGDH PFKM UQCRB PROS1 UQCR10 FTL PCCB IKBKG SCN9A TTK NDUFA10 ATP6V1A ALPK1 NIM1K CDKN3 TRPA1 GSTA4 CNKSR3 GPX8 ENPP3 IP6K3 GSTO2 IGF1R PPP1R3C PRDX2 PRKACG GABRG2 PLPP3 DAPK2 MTFMT SST S100A2 PFKL UPP1 AK5 PDE10A PTP4A1 ALPL AK7 CERK CD247 SKP1 EIF2AK3 FOLH1 HARS1 SEC14L3 MTMR9 NUDT9 BRSK2 CAMK2D PIM2 GLS2 PTPRZ1 COX7A1 MGAM SGK3 XYLB PAICS AGTR1 GRIA3 STK16 SFTPA1 CA5B CDKN2B BTK KCNMB1 PPM1D ALDH4A1 DBI DNASE1 NDUFB5 ITK ULK1 RIOK2 PRAG1 BAIAP2L1 PDGFRA AVPR1A PLCL1 SLC22A11 NEK6 LIMK1 MMP11 ADRB3 TRPM7 SLC7A4 ANXA5 PFN1 DHPS P3H1 MYLK4 PROZ GRM8 NGB ALPI PRG2 FFAR1 NME2 CHIA RPIA NAGS EPOR ANXA3 PTPN11 ADORA3 SPTLC3 FDX1 TSSK3 SYT2 SCNN1A CACNB3 AARS2 TYROBP TNFSF13B GPRC5A SLC1A6 CDK7 PFKFB2 ERBB2 POMC GALK2 NARS1 METAP1 NMNAT1 GNMT CHRNB2 PFAS ILKAP PRKAR1B PNP CHRNA3 TEX14 SLC25A15 FECH COX6A2 PPP1R15B DGKE TK1 TRRAP BUB1 GADL1 PRKAR1A IRAK2 LCT SLC25A2 PDHA2 AKAP12 PLAUR ERO1B WARS1 AZGP1 CEACAM5 ADAMTS5 PPP1CA PPP1R37 ARL5B NEK3 SLC19A3 GIT2 RSKR NOXO1 UQCRC1 AKR1B1 LSM6 CDK13 PTGER3 MTMR14 SERPINC1 PDE1B WEE1 MTMR8 ACTA1 CDKL1 F5 CDKN1A BEGAIN TNNI3 TRIB1 JAK3 TNK2 SLC32A1 STK4 GATM PRLR SLC5A6 SPRYD3 PCSK1 ACE2 HAGH SCNN1D SELE SLC25A5 NQO1 BMP2K CPO SPEG VDAC2 SLC13A1 AFG3L2 MGAT1 NPPB CTDSP1 PRKAA1 HAO1 REN SGK2 PKLR FCER1G LCMT2 KCNJ12 MTTP ULK2 B2M CAMLG MTMR2 IFNGR1 ARHGAP26 TPTE MAPKBP1 PPP1R1A INPP5A RPS6KA5 PON1 PPP3CC CCKAR HLA-DQB1 PRKAB2 SOAT2 TSPO CHRM4 PRKAG3 PRKD3 STK38 ACCS KYNU PURA ITGA2B ENO3 YES1 GNLY HDC PARK7 EPHB6 ADORA2A PDE7B AKAP13 MOCOS PACSIN2 SCN4B NRBP2 CDC25C RXRA MGST3 CAMKV CSNK2B PSTPIP1 PIP4K2B PHOSPHO1 RAB8B UBC SYK MMP16 SMS CHRNB4 AKAP5 ATOX1 HINT1 MAPK3 SMPD1 LDHAL6A PIP5K1A IRAK1 PIK3C2G NDUFS6 PPP1R3G TRPV1 CD52 FARSA ELSPBP1 GAD2 GRIK3 CAMK4 DYRK1A GK PIGA PLPBP GM2A COX5B CPE SCN2A CSF2RB ARAF SPHKAP IKBKB CPS1 LTK GK2 PDE7A DUSP23 SLC25A10 CGA RET PIK3CA TPI1 TUBA3C NEK2 PKIA MINPP1 CDKN1B BRD2 PLA2G2E ARPC4 KIF1A RPS6KB1 MAT2A CAST DGKG DDC FYN PTP4A3 B4GALT4 LSS PPAT PTK6 SLC12A6 SORD NME3 TUBB3 PRKAA2 AADAT REG1A PMVK S100A4 ACP1 ADRA1B CSNK1A1L CBR1 CD1A NDUFAB1 FGFR2 AK2 NDUFA12 PYCR1 ARPC2 RXRG PIK3CB TYR NFS1 NDUFV1 NPSR1 TTBK2 EPHA3 P4HA1 SERPINA1 KCNMB4 CLEC3B MTOR BHMT POR CDK20 MAP3K20 PTPRH EN2 CYC1 GABBR2 JAK1 DHODH CAMK1G INPP5K CTSS CMAS HTR7 EGLN1 VDAC1 MARCKS SSH2 PGGT1B RNASE3 GSTA3 FGFR4 GRIN2C STK10 AARS1 BMPR1A CTDNEP1 KALRN PIK3R2 MMP10 CDK17 PPP2R1B LTF CACNA2D2 GRIN3A ISYNA1 PNCK ALOX5 ACVR1C PPP4R1 PPP1R9A KCNK1 KCNA1 SLC18A1 KAT2A CANX F10 SLC13A2 G6PC3 DCK PINK1 GSTT2 STK31 CAMK1D UGT1A9 EPHB2 PLAU CDO1 APCS ACSS2 MTRR MBL2 CSNK1E FLT4 CAMK2G DUSP21 ROS1 NDUFC1 HNMT GLUD1 SNRPA HIPK1 PI4KB GLRA1 MAPK8IP3 GPX2 GABRR1 DHRS4 OXCT1 OXTR ODC1 SRMS AKAP3 EXTL2 MLKL TP53RK SSTR2 CAMK2A GLRA3 IKBKE SLC1A7 ATP6V1B2 DUSP7 LCTL PPP2R2B SUCLG1 GET3 GHRHR MTNR1B COMTD1 CD4 PPFIA4 GUSB ANKK1 KCNJ5 LTC4S RENBP AASS PIP5KL1 DPP6 ALDH1B1 TSSK6 CHRNB3 CACNA1A SCARB1 GNPDA1 LARS2 IFNGR2 EARS2 TUBB NEDD8-MDP1 PTK7 HPGDS PGAM2 PRKAR2B STK3 CUTA GLP1R LGALS2 AMN ADORA2B S100P KRT8 GUCY2D NR1I2 PYGL KRTAP5-3 IL2RB INPP5D F2R DCLK3 PIP5K1C PIP4K2A KCNN1 CLPX BCKDK LPL HSD17B7 GRK2 PRKAR2A PDK4 TOP1MT CSNK1G1 GABRA6 AK3 SLC6A14 PDXK INPPL1 SLC23A1 MTMR12 PFKP PLOD3 DCLK2 PVR HTR2C ABL2 GABRR2 HTR2B PICK1 GUCY2F FADS2 RNGTT UAP1 ACY3 HUNK CKM LARS1 CSNK1G2 PPTC7 TLL2 MMP25 ACAT2 TRIM28 FGG JAK2 SLC22A8 LIAS CYGB GP1BA AKT1 MPRIP TNK1 SCN4A MAST1 FLT1 TYK2 KCNC4 FCGR3B SLC16A8 NDUFB4 PRKCH AKAP14 CASK NUCKS1 VDAC3 COQ8B SORCS3 CSAD MYL12A MCFD2 LDHC NR1H4 GOT1 KCNQ3 KCNMB2 JAKMIP1 ACP5 LATS1 CTDSPL CHEK1 MUC2 HAL TIE1 PFKFB4 NEK10 TGFBR2 PCTP PLPP1 RAF1 CIT DUSP8 PIK3R4 ACAD8 PLEKHA4 MAPK8IP2 SCYL3 MTMR7 CDC25B CDC14A WNK4 KCNQ1 CHRNE MME DGKQ MAP3K6 TTBK1 PTGR1 PPIC LCK M6PR CLK2 DDR2 ADCK2 RPS6KA1 BPI ALDH1A2 ZC3HC1 MAP3K11 GPX7 GRK6 PDE11A CHRNA7 NT5M ZMYND8 IDE ASPA SPTBN1 UGT3A1 EHHADH RAB5A SLC25A29 FGGY HADHA ADRA1A TXK HSD17B11 HK3 FGR HLA-DQA2 TFF2 RBP1 HTR1A SEC14L2 HACD2 PUDP NDUFB10 SHPK IGFBP7 ACP4 GABRQ SBK1 CDKL3 KCNK6 DCD CFB GLS LIPA CA10 PPM1E P2RY12 TBK1 BCAT2 MTHFD2 HLA-DRB1 HTR3A STK11 PDP2 ADH4 KIDINS220 S100G RPS6KA6 PPP1R1C CAMP NAPB NADK HMGCR BRSK1 DHFR2 PTPN23 PGK1 NDUFS8 SMOX ITPK1 PANX1 NDUFS5 AGXT MST1R GAA METAP2 SCN11A CFTR FTH1 FBP2 UGDH ACVR1 PPCDC PDE9A LMTK3 GALM PIK3CD P4HA2 CDK16 DECR1 SAA1 PTPRM PPP1R3D KHK P4HB CXCL10 PXK CAVIN3 STYXL1 KCND3 PHKG2 DARS2 PLK4 CDK2 PMP2 HGS CDK6 SPHK1 FARS2 GFER RORA MAPK13 SRC NEK7 NME7 GAPDH DUSP10 GMDS MAN1B1 MAPK11 AMY2A CNR2 AKT2 ARPC1B PFN2 CACNA1D RDH8 ETFDH PBK CPT2 HTR2A NSF SYTL4 TRAPPC4 SCMH1 GCH1 TSSK1B UCK1 LMAN1 SLC16A7 MMACHC NDUFS3 IP6K2 LATS2 EPHA8 PPIH MAP3K8 ARF1 ABCE1 NGF MAP4K2 HADH GSTM4 NEK5 MATK HBB PTPN4 S100A1 HCRT SUCLA2 MKNK1 PCBD1 CFD GPX5 OPLAH PRSS2 MYLK2 PTPRN2 SDSL ERN2 CKMT2 SLC22A4 NME6 SGPP1 CALM2 CA6 CA9 FN3K ITPKC DPP4 ADH1B ROR2 G6PC2 GABRB1 CP PPME1 PLK1 AKAP7 MARK4 PDE6G PDF S100A12 KIF5B PACSIN1 MINK1 CACNA1B PTPRR DRD2 CACNA2D1 LTA LRRK2 STK36 STK32A TRIM24 CA4 CDC25A PLK2 SV2A PLOD1 ACP3 SPINK6 SLC7A9 PPFIA3 SEC14L4 PGA3 DUSP12 CD80 MAP2K7 PPP2R5E PRKCG PIP SIGLEC1 CDK12 PKN1 RNASE4 NEU1 NDUFA8 DLG4 SHMT2 HPN CACNA1C ANXA2 PGD PDE8B HMGCS1 PCMT1 FCRL2 PTGFR AKAP8L CTNS SIK2 IDH3G PPP1R42 PAK3 PAK4 BGLAP STK38L THRA BCR NDUFA5 TH OPRK1 PISD ASRGL1 PTPN20 EPHA5 KSR1 AMT CACNA1I SAXO4 TNNC1 EPRS1 RPS6KA4 MAP3K10 SACM1L GK5 SIRPD ADORA1 PPBP MAST2 IFNAR2 DGKI CD1D DUSP22 PRKCB NDUFB1 NNT SLC7A11 TBCK CDK9 MB MAPK7 EGLN2 ARPC3 PDE6H RCVRN SNX3 PSKH1 GP9 PLPPR2 PRNP EGLN3 HIF1AN SNRK CAMKK1 RAB9A MAPK9 RABGGTB MYH7 NSDHL SLC1A3 RLBP1 OAT SLC12A2 PPP1R7 INPP5B ESD CAVIN4 HTR4 CDKN1C CA13 CDC42BPG TFPI PTPRC PHKB PAEP CPD PPP2R3B PPP2R2D HLCS TUBA4A MMP21 FASTK GAD1 NR1I3 PPP4C KIF3B CDK5 CA11 PTDSS1 CCR5 PTPRO F11 GRIN2D TSKS NADSYN1 PTPRJ GYG1 DAO ROR1 NEK4 PDXP FOLR3 COXFA4L2 AVPR1B PPP3CA YARS1 ACE SCYL1 MTMR6 ACYP2 ALDH3B1 COMP GSK3A VAMP2 ACAT1 BDKRB2 ASS1 LMTK2 MAP3K19 PPP1R9B MMP19 PDPR DCLK1 SCPEP1 CTDP1 FCER1A MAP3K13 SLCO2B1 PPP1R11 SLC6A2 TRIO NPR1 PRKCE MYLK EIF2AK4 PNLIP ADSS1 SLC7A2 MET NTRK2 CD3D PDK1 PSAT1 SLC19A2 FES MMP8 PRKAB1 PRSS1 PPM1A CRPPA DGKH C1QB PPT1 TRPV3 G6PC1 CNKSR1 CSNK1G3 SCGB1A1 NID1 CD86 CHRM5 CYTH3 HSD17B8 PPFIA2 MARK2 PTPRS SLC6A3 AK1 CTRB1 INS IARS1 TRPM6 STK26 PTPRB RDH5 HNF4G NRBP1 EPX GNAT1 RARRES1 CINP CDKL2 PDHA1 PHPT1 NNMT GLRB EGFR DUSP2 CKB PTPRD TEC SI CHRM2 PRKDC SLK BDH1 MYO3A PSKH2 DNTT BUB1B DPH5 SLC16A6 VKORC1L1 GABRG3 PPIB CRYZ GCK PPP1CB CHRNA6 RIOK1 NARS2 PKIG AMHR2 SEPSECS IRGC ADK TRAF3IP3 PVALB PTH1R TAB2 IL3RA RIPK2 PTPA PTGIR TARS2 ADH5 SLC1A5 NUAK2 EPHX2 ATP1A1 VRK3 SLC12A3 CDK8 FER CACNB4 SLC6A7 KAT5 CKMT1B KLK1 CHRNA5 PTGIS CTH STRADB NDUFV3 EDA MAP3K1 PEAK1 ABCC2 GRM4 TAOK1 MAP4K5 NTRK1 CHD1 TRIM33 PDP1 DUSP6 PI4K2B SCN1B SYN1 GPX6 GRK4 HACD1 PIM1 SLC38A3 P3H2 NT5C2 ABCC9 GSTA5 ACHE P2RY2 ALAS2 CLC CTSK MAPK12 PRKAG2 MED1 MAP4K1 DAPP1 IP6K1 KCNH6 HTR6 RDH13 ACOX1 TESK1 PROC EPS8L1 LHPP LGALS7 LRP1 GLRX PTPN21 PPP1R3A INSR NDUFC2 PPP1R16B HBG1 NDUFA11 MS4A2 KCNMA1 STK32C TPSB2 GCDH NDUFB9 QPCT MAPK1 PIKFYVE COQ8A PHOSPHO2 MTMR4 GSR ATP2A1 CDC42BPB TAF1L ALDH3A2 HMGCL BPHL ARSA MMP13 SLC13A3 CHRNA9 PPM1B C8G PRKG2 CDH5 CSNK2A1 COX7B PHYH NEK1 CSF2RA GRIN3B FAAH SLC29A1 CIB2 ARF4 DGKZ CA14 GLP2R RNASE2 GRIK4 NPR2 AKAP9 PPP1R14A LYN SLC16A3 ACSL3 SIK3 PPP1R3B CANT1 FADS1 SERPINB3 SELP PPP2R1A EEF2K SLC16A1 PPARD

Column: 41593_2022_1131_MOESM4_ESM.xlsx-Supplementary_Table_5-target_gene; 41593_2022_1131_MOESM4_ESM.xlsx-Supplementary_Table_9-TargetGene
Genes (39): CSF2RB PPM1D CSF1R CDK12 MAPK14 MTHFD2 TGFBR1 TRIM24 NDUFS5 PKM RIOK2 CSNK2A1 DCPS DDX39B TGFBR2 ATP1A1 NDUFA8 TRAPPC3 RPS6KA6 RPS6KB1 PFN2 RPS6KB2 SPTLC2 IFNAR2 AARS1 AURKB CDK8 ZMYND8 STK40 PLK1 MED1 NDUFV2 MAP2K6 INPP5D CSF2RA LSM6 DBF4 EPOR CDC25B

Column: 41593_2022_1131_MOESM4_ESM.xlsx-Supplementary_Table_7-gene
Genes (1831): AAK1 ACTL6A CXCL12 MTHFD1L RSRC1 COXFA4L3 SPP1 DBN1 RPA1 TAP2 CALD1 DDX54 KIF20B CARHSP1 RPL31 SNRPD3 RNPS1 PELI1 STX11 JUN SLC26A2 LARS1 TAGLN LOXL1 ASH1L CENPP SEC11A SLC35E3 CLIC1 SDC2 VIM LIMA1 PIN1 MEF2C PTPN13 TUBB6 NSD3 C21orf91 BOD1L1 PTPRE MT-CO2 RCSD1 SHCBP1 PCNT EIF5 ZNF714 SDCBP C1orf54 MTDH DGKA JPT1 PRKCA ITPR2 H1-2 LDHA PGPEP1 LYPD1 TACSTD2 TRIP13 C9orf40 CSF2RA H3-3B LPCAT2 ADA PYCARD XRCC5 RAB29 NDUFS5 ITM2B SMC6 CTPS1 SLC1A5 CENPN DDX39A CCNB1 MAFB TTK FYB1 PTPN6 GPR137B SLC25A24 PFN1 MX1 RPL29 ZCCHC2 YES1 MRPL11 RPL32 TP53I3 PCBP1 RFC2 EPB41L3 FEN1 THEMIS2 COMMD4 POC1A AHNAK TNFSF9 SERP1 TPR CCR1 OSBPL3 SYNGR2 PSTPIP2 ID3 GSTM3 UBE2C GMNN SLU7 SOD1 CARD19 CKLF STAT1 CREBL2 LMNB1 FAM111B CCDC34 HES4 GM2A SMARCC1 ATP6V1A EBP ILK OGFRL1 SSBP3 NUDC SAMD9 BUB1B CTSD EZR ECT2 FDXR CHD4 SHTN1 COA1 CRABP2 ITGA5 PSMG1 MT1X CCNG1 RHNO1 SNRPD1 HMMR IQGAP1 LYSMD2 NCAPG2 RPS26 MT-CYB ATM IGF2BP2 VPS37A RAB5IF CDK4 RBM25 EZH2 DHFR SLAMF7 ADAM19 IFI27L1 BAX CDK1 LRPPRC RSL1D1 LACC1 HNRNPC CD38 RRM1 IFIT5 ATOX1 APOL6 BTBD10 SNRPA RPS12 NDUFB4 ICMT CEP170 ATP13A3 PSMB8 PSMA2 USP14 FLNA TRIM56 STK10 ANP32E MZT2B PRIM1 TUBG1 MTMR6 NRP2 ZNF638 TYMP IER5L PSME1 E2F8 PTGES3 HLA-C VDAC3 EPSTI1 SPRED1 CEP152 RBBP7 MT-CO1 EVL AKAP9 EMP1 GLOD4 MAZ ATP5MC1 APBB1IP FDFT1 SRSF10 FBL FPR1 TIPIN SPC24 HSPD1 ZMAT3 TOPBP1 TUBA1A ISG20 GNG5 TP53INP1 GPN3 MAML2 OIP5 GAS6 SLC25A19 STIP1 SPHK1 SMYD3 ZNF791 TPGS2 MNS1 USP18 MZT2A RAD51AP1 SRSF1 PLK2 SSRP1 PRC1 PNPT1 MKI67 DDX11 EXOSC6 RTKN2 MCM4 PEA15 TRIP6 NFKBIA NHP2 ARHGAP18 CCAR1 MSH6 LSM2 VASH1 BCL2L1 CHLSN PRDX1 HNRNPA3 CMBL MGME1 HES1 FYTTD1 PHIP LCP1 IFI6 UNC119 FCGR1A SLF1 TMEM160 PDLIM7 IARS1 TRIP10 C12orf75 COPRS ARL6IP1 RGS10 LAG3 ZEB2 OLR1 CCDC85B COX7B RBM3 ECEL1 TEDC1 MZT1 UPF3A CDC45 TXNIP GNAS TROAP RNF130 NACC2 NAA15 SUPT4H1 PNO1 ABCG1 MCUB CEP85L ATP5F1D IRF1 TUBA1B TPM2 SLC2A3 CARD16 RBM47 PDLIM2 S100A13 NECTIN4 NOP58 CCT5 DBI U2SURP PTTG1IP MAGED2 PLXNC1 TPX2 NRBF2 LAMP3 DDX21 H2AZ2 AKR1B1 DRAM1 NUP107 TPM1 IDH1 BRIP1 GPAA1 PON2 HIRIP3 LYZ PCNA CST3 PFDN1 PSMD14 VASP DTX3L GTF2A2 STMN1 HLA-B P2RY13 P2RY6 SCLT1 PSMC5 TIFAB SHMT2 IGSF21 CDC42EP3 WDR76 H1-0 NCOA4 PCNP HIF1A SNX8 SMIM14 ANKRD1 PGAM1 RCCD1 CNIH4 PPP1R15A REXO2 CDC25B CCT3 RPP30 MFSD1 SMC1A GGCT RAD23A POLH H4C3 CALM2 SLC49A4 ABCA1 GSPT1 MT1E C1QBP AKAP11 HMGN3 LSM7 SNRPG HERC6 PKMYT1 CSF1R FADS3 ZWINT SNRPF RABAC1 STXBP2 CDC6 HINT1 SERTAD1 PSMB9 TIMELESS HSD17B14 CFAP251 PLIN2 SLCO2B1 RND3 SSR3 HIGD1A DOCK8 MT2A LCOR KIAA1217 CD14 LITAF CTNNAL1 MELK NMB EIF1B CKAP2L SLC7A7 RPS27L ECI1 CXCR4 GPR108 MAD1L1 PA2G4 IFITM3 HNRNPAB SPINT1 ATF3 TOB1 SPRY2 NUP62 CITED2 CASP4 ANP32A VAMP5 IGFBP4 NFATC2IP TCEAL9 SPARC CCDC18 RDX RRP7A COL5A1 HDAC2 EBNA1BP2 GIMAP1 SLC5A3 MAP3K20 C2 UBE2I INCENP WBP11 ANLN SPI1 APBB3 PHPT1 NCF4 BARD1 EI24 TGFBI LILRB5 COL1A2 KPNA2 USP10 HCK PARPBP KCNK6 CASP8AP2 HPRT1 SLC40A1 TRIAP1 HMGA1 PLXNA2 SACK1D PXMP2 LDHB HEBP2 PARK7 SNRNP40 CD58 MCM10 MRPL12 NHLRC3 POP7 H2AX CDKN3 COPS3 CYFIP2 PSMC3IP CORO1A ARHGAP10 IFT25 NUP50 SMCHD1 GEN1 FUCA1 CGAS SMARCA5 SLC16A3 ERN1 FZD5 GPATCH4 CSNK2B LIN28B CLIC2 RMI2 CYSLTR1 HP1BP3 ELMO1 CHEK1 CNP H1-3 EPB41L2 PBK ITGB8 RALA TENM4 SET IFI27 ALCAM M6PR PHLDA3 NUCKS1 STX7 CTSZ MT1G SKA2 ARL6IP5 GMPPB PPA1 EXOC3 GPR160 PMAIP1 MRPL57 BCL2L12 SLFN5 EEF1B2 DNA2 MCM3 SLC7A8 PLSCR1 PRDM1 NFE2L3 TGM5 XRN1 ISG15 AMDHD2 ABHD12 ACBD6 NINJ1 BRI3BP CDC20 NUP93 LAMTOR2 MRE11 TLE3 CFL1 ATP6V0E1 KHSRP SUZ12 PDIA4 FUS SAMD4A RPSA PPP1R13L SNRPB ZGRF1 SUPT5H NUDT1 SPC25 CHD7 SASS6 KMT5A ITPRIPL2 CD40 COQ2 SSB HMGXB4 ZWILCH CHRAC1 GAPDH AIF1 GINS2 GSTO1 PLXDC2 RAB14 GNPTAB IL18 PPM1D WEE1 NONO HNRNPF LSM4 BANF1 ANAPC11 SNCA LRR1 NUF2 HERC5 NSMCE4A NAA10 APOC1 ZNF93 FILIP1L SLC39A10 BSG MIS18BP1 CMSS1 JPT2 PLAAT3 PSMB2 IDH2 CENPQ LARP7 IL32 LGALS9 FABP3 PPT1 RNF19B RGS9 AP1S2 PLTP CIMAP1B MMP2 GALNT6 CYC1 RCC2 CGNL1 MAP4K4 FADS1 TTYH3 ARL13B CLEC7A VOPP1 TMEM245 CEP128 KIF14 MKNK1 MEIS2 KRT8 BLZF1 FOXM1 PHGDH ALYREF ANK3 NUP54 EPS8L2 HLA-DMB KLK1 ACTB NCF1 SDCCAG8 TCERG1 EHD1 HSPE1 BHLHE40 DDX60L VBP1 LGALS1 TCF7L2 KMT2E NIBAN1 RARRES2 SKA3 SLC31A2 MAP3K2 H1-10 NUCLEOLIN MRPL17 TBC1D9 KIF11 SLF2 MRC2 PARM1 FANCG NPC2 LMCD1 NET1 EXOSC10 CCNB2 BCAT1 CD44 ARHGAP17 MS4A7 ALG8 MSH2 MXD4 FANCI DYNC2I2 MRM2 APP CCDC150 EMP3 APBB2 STIL FSTL3 DIPK2A ANXA1 COL1A1 TK1 NOL11 IPO5 CYB5B CENPH HSP90AA1 PRR11 TXNL4A CLDN6 UBL3 ASS1 CTSL CKS2 GTSE1 ACTN4 HSP90B1 BLOC1S2 TIMP2 IKBIP HCAR3 IPO9 SH3KBP1 HTRA1 SNX5 EIF3A TMEM243 CMTM3 AP1S1 TOP2A TRIM22 SELENOW GCNT1 TMEM106A OASL BTG3 PLEK2 CDC50A NOC3L MDK BCL2A1 GPX8 DIAPH3 APLP2 CHAF1A ADI1 RHOD SPATS2 DBF4B MCM2 SQSTM1 LSM3 FRMD4A TES POLR1G SESN3 FKBP15 RASAL2 EVI2A FGL2 ENTPD1 BLNK CCDC167 ERCC1 IFIT2 GGH CCDC90B PAICS MRPL52 FMNL2 CCL3 HADHA ARPP19 DDIT4 KCNK13 FLRT2 POLD2 APOBEC3C CCL3L1 LTBR DAB2 CA11 RNASEH2C SRGN GTF2I FBLN1 STARD7 LRRC8C IL1B SLPI PMEPA1 RPS9 MMP9 YEATS4 PELP1 SERPINF1 PSMA7 SRSF4 CDS1 E2F1 DLGAP5 CAMK1D TMBIM6 FANCD2 ASCC3 HJURP PLD3 CNTLN SLC38A1 ATAD5 EIF4A3 POLA2 HNRNPUL1 NUPR1 HAVCR2 IFIH1 SNRPA1 NCAPD2 PNP CDC40 HNRNPD SLC43A3 RAB32 NCAPH2 DHRS9 GADD45GIP1 ATP6AP1 RUNX3 ASAP1 S100A6 ESCO2 CDCA3 NUDCD2 MCM8 RRM2 CLDN1 OAS1 AURKB CAPG C1QC METTL8 TKT RSRP1 S100A4 MRPS34 RTCB XAF1 MT-ND6 ODC1 TAX1BP3 PCNX2 SULT1C4 PKIB DHX9 PPDPF MRPL51 MT1H NAP1L4 RGS12 PRTFDC1 CD36 TOR1B UBE2T TPRKB TMEM163 BAZ1B SAT1 LMNB2 PAK1 CYCS TM7SF3 ERH HPSE BUB1 PARD6G SYNCRIP CMPK2 TAB2 VRK1 PKM RPL36 PLP2 KIF20A RPS5 SRSF9 CEP135 CDIP1 CCT4 ARPC2 NXN LMO4 HAUS8 LGALS3BP C5orf46 RAP2B EIF4A1 COX8A ST3GAL6 PALD1 NAP1L1 ATRNL1 SLAMF8 EIF2S1 IFNGR1 SESN2 HMGN1 SMC3 ST6GAL1 INAVA NUSAP1 ORAI3 HSPA9 MT-ATP6 RMI1 A2M ENO1 ANP32B H1-5 DHX58 SFPQ PNN BRCA1 C1QA CYBB CIB2 NAIP MIS18A GMPR2 SMC4 ORC6 POLR3K CIP2A H2AC20 SERBP1 TCF19 TRAM1 KNSTRN ALDH2 CENPM CCT6A SLC15A3 ASPM CRIM1 NCAPG FNDC1 NCAPH DNMT1 GOLGA4 EPB41 OLFML3 DRAP1 MAGOH ACTN1 ETFB MXD1 UNC93B1 CKS1B SPATA18 NAE1 H2AC6 POP5 AKR1A1 GPR18 RANBP1 CSF3R LYN YPEL3 ABL2 NCAPD3 RBPJ PRELID1 CD70 UBE2L6 RGS16 ENY2 CENPW ANAPC5 HNRNPH1 PTMS MCAM HNRNPA1 PSMD1 BST2 FSCN1 PTMA RPL39L TRIR OTULINL IGBP1 SCPEP1 SDF2L1 RUNX1 CTSC PDIA3 MTFR2 TMEM176B AP3D1 DPYD HNRNPDL DCTPP1 PAK1IP1 CXCL10 MMP24OS MANF GPX3 COL4A1 GNPDA1 ILF3 BRI3 XRCC2 PAQR8 MT1M DSP CEP57 FLT1 NME4 RAD54L UBC SDAD1 HCAR1 DDX10 RABGAP1L DHRS7 SPTBN1 NT5DC2 RFC4 RNF26 CTSB SOX4 SF3B2 TCEAL2 SRPX2 STX12 RIN2 SPEN WBP2 MT-CO3 STOML2 MTHFD2 RPA2 TMEM106C GINS4 PRAG1 RPL4 PSMC3 TNFRSF1A NDUFB5 POLQ CREB3L1 ETV5 MSRB1 PPIA RYBP TNFSF10 TM7SF2 ASPHD2 UBALD2 EXOSC8 ZNF655 SLC27A3 HAUS6 CRYBG3 CKAP5 TXN MTMR11 CHCHD3 PPIG DYNC1H1 TTF2 PCM1 GRN PROC CYLD SRM CTNND1 H1-4 UBXN1 MYO1F SSR1 NXT1 LEFTY2 LTB PDGFA PDK4 GPX4 CDV3 MT1F KIF15 MAP7D1 ID2 MYL4 DNAJC21 MT-ND2 CMKLR1 CKAP2 DHX15 BTG1 PAPSS1 OAS3 SLBP CCL8 CUL1 VDAC1 SLC25A6 GBP1 DEK MCOLN2 CLIC4 LSP1 AEBP1 HMOX1 P4HA2 TRIM38 SHFL EIF1AX PTP4A1 CDK5RAP2 GSTZ1 RHOC FDPS ACOT7 EIF4A2 PDS5A CNPY2 BIN1 TMPO RPLP0 PDS5B CISD2 LIPA MT-ND4 PLAAT4 TPM4 HLA-A HAT1 PRKDC EXOSC9 BASP1 RSL24D1 BLM FIGNL1 PARD3 LPAR5 HCAR2 PPP4R3A SLC25A5 SFMBT2 MSN SGO2 PLEC MCM6 ITGB2 DIAPH1 NME1 SP140 MDFI TRANK1 CENPO G3BP2 GLRX NUP85 SGK1 S100A10 IGSF6 USP9X BOLA3 CCT2 HCFC1R1 BUB3 ATIC CCND2 GLO1 TPP1 SPAG5 DCK PHF19 POLD3 NTPCR HMGB1 CCDC82 NUP37 STARD10 GNB2 PNRC1 SSBP2 ZNFX1 RTP4 SERPINB9 MRPS6 KIF5B NANS LIMS1 NUP205 RBBP8 ZFP36L2 RNASE6 DBF4 SAE1 SAP18 GINS1 SRA1 CENPK RBM17 PLOD2 CCDC14 SYF2 GLUL SKA1 STK17B L1TD1 SFT2D2 PDXK IFITM1 BTG2 GALNT2 LMNA TRIB1 TACC1 NUDT15 LTV1 ZNF385A NSD2 ENG CBX1 RIGI CAPN1 TMT1A TIGAR CEBPD PLK3 BRCA2 PPM1G COLEC12 RAN PTTG1 SERPINB1 EIF4G1 TYROBP ZFAND5 RCN1 SH3BGRL3 HSPA8 CHD9 SIGLEC10 MCM5 SRSF2 ATP6V1F CENPX CSE1L RPL35 ADAM28 EIF3F PSIP1 YWHAH TPI1 CTCF ABRACL LRP1 MND1 C3AR1 CEP192 AURKA LAYN C3 REV3L RRM2B AEN ENO3 APOBEC3G CTNNBL1 CFLAR CYP1B1 HELZ2 MRTO4 MYH9 GLRX5 H4C8 CCNA2 CCND1 DNAJC1 TPM3 IFI35 CDT1 NIBAN2 KIF22 CENPL CCL17 FKBP1B SMAGP MDM2 CADM1 RUVBL1 ABCE1 ORC1 KIF4A NCS1 ADAMTS6 REEP4 TMEM97 PPIH LRRFIP1 HADH RFC5 EDA2R ID1 RIF1 YPEL5 LBH KNTC1 BNIP3 SKIL RRP1B PKN2 NAMPT TAGLN2 POLE3 N4BP1 AP2S1 ATAD2 DSN1 SOD2 RRAS RNASET2 IPO7 PTGFRN CHCHD7 SUB1 PLAU CKB BID KMT2A PCLAF ECH1 GMPS KMT2C FLNC MNDA UMPS TFDP1 DSE GDF15 FTL PMP22 SIVA1 TSR1 NSL1 EML4 PLK4 DUSP6 AHCTF1 PFDN2 VAMP2 DEPDC1 DNAJC15 FABP5 SLA SNRPD2 C1QB B3GNT2 CBX5 PARP2 IFIT1 FANCA FOXN3 N4BP2L1 FCER1G PROCR CEP350 MAD2L1 HLA-E RPL22L1 GABRE NT5C3A TCP1 FGD2 TACC3 PAPSS2 MAP4 CALR IL4I1 PGM1 PPP1CC IL6ST CAVIN1 SMURF2 MGST3 DUSP14 HMGB2 EPRS1 WDHD1 LY6E HELLS DYNC1I2 HSPH1 GRID2 CENPU TMEM219 ZNF90 FCGRT SHMT1 MX2 DTL TLR4 TSPO LGALS3 CLSPN STK38L HNRNPH3 CPAP DKC1 MARCKSL1 PTEN SMC2 RNF149 ARID5A NHERF2 RAB7B LRRC28 IER3 FANCB ENHO DDB2 DNASE2 MMS22L LSM5 HSP90AB1 TNFRSF12A DAAM1 OLFM2 CENPE ARLN PSMB5 SRSF3 PDLIM1 MYBL2 UCP2 GTPBP4 POGLUT3 ARRB2 ACTG1 MRPL3 ARL3 CH25H DNAJC9 IQGAP2 RPS19 TRIM5 RBMS2 FKBP1A RHEB LCP2 INTS3 H2AJ PLEK RNASEH2B GTF2B IRAG2 TFPI EGLN3 TYMS LAPTM5 NDC80 COL25A1 SELENOP TUBA1C CD74 IFI44 ADH5 GPRIN3 ALDH7A1 GSN PLD4 IER5 EEF1A1 CTSV BLOC1S1 CENPT ADAP2 APRT PRDX4 CD163 ORC3 SLC38A2 TUT4 EIF5A CXXC5 STK17A CHEK2 DHCR24 SAP30 HMGN2 TAP1 OPTN FZD2 CEP78 HIGD2A SPDL1 SPTAN1 RSAD2 ITGB7 ATG16L2 SIPA1L2 NOP56 FBXO22 TMCC3 MYL12B MICALL1 PDCD5 UNC5B HDGF FAS CDKN1A TNFRSF10B BRD7 MAP2K6 RABL6 RASSF2 GFRA1 APOE YBX1 RFC1 SRRT CEP295 HACD3 LRRC59 TRA2B KNL1 NOPCHAP1 EIF3G GRINA ALOX5 TNFSF13B HNRNPM CD86 PXDN SNRNP25 SBF2 KIF23 CDS2 RPS18 DEPDC1B RAB13 DTYMK ATPAF2 NR2F6 HAUS1 SH3BGRL ARHGAP11A SERPINB6 ITGB1 FUT8 MRAS CREBRF HNRNPR H2BC5 SLC29A1 CALU CENPS UBE2S CACYBP ACTA2 PEBP1 CENPF IVD ZNF561 CIT EAPP HSPB1 CYGB FN1 TIMP1 CLDN4 CCL4L2 RANGAP1 CDC25C RFC3 RAB27A MLEC NDRG2 CHRNA1 TCOF1 SPPL2A G2E3 LSM6 RPS27 CENPA CCL2 CD68 TFAM DUSP3 KPNB1 CCN1 CREG1 IGFBP3 MALT1 MAF SLC7A5 SCARB2 PLPP1 ILF2 SH3RF1 FAM111A PLXNB2 NPM1 RHOB NCOR2 KPNA1 MMD USP1 ZFP36L1 SF3A3 VSIG4 SULF2 RPL14 RAD21 RPL28 UCHL5 LHFPL2 HINT2 MTHFD1 TOMM40 KNOP1 APEX1 CBR1 RESF1 RAD18 HBEGF WDR43 GYPC ARHGDIB TMEM176A KIF2C NOAZFP NAGA SGO1 HMGB3 YWHAQ IFIT3 MPEG1 GADD45B NEK2 UCHL1 GBP3 GOLGB1 JUNB LAPTM4A KIF18A ANXA5 LBR SHISA5 ITGAV BIRC5 XPC VWCE PGA5 GANAB MACROH2A1 MGAT4A COX5B RAMP1 CHMP5 ATF5 LYAR SUPT16H TUBB RGS19 SESN1 IER2 ATP2C1 NAA50 SOCS1 NASP FMNL1 PRKAR1A GALM DCP1B TMSB4X SPSB1 OXA1L CEP55 SP140L H2AZ1 FST ACSM3 MYO1E NUB1 SERPINE1 PGP XPO1 TRIM14 ITM2C SMAD7 GLA TCEAL3 RBM8A MT-ND3 UBA2 ACAT2 FOS PARP1 HSPA5 ISCU DUSP1 LIG1 MRPL37 CNTRL COL4A2 SIGLEC5 PALLD CDCA2 JAG1 ST8SIA4 PLK1 FFAR2 TANC2 FANCM GABARAPL1 CCT8 PPP1R14B ROBO1 RGS7 DYNLL1 FOXS1 GLIPR1 QKI LST1 ARID3A BBC3 IFRD2 IL1RN FTH1 NDUFAF8 PRKCB MAGOHB DDX60 PPM1K ARPC5L ZNF710 PARP9 CCL4 RPA3 SPRY1 YBX3 EEF1D SAMD9L UHRF1 CDCA5 GRK6 EEA1 RTN3 TRIM28 CDKN1C SP100 TMSB10 MRPS15 RFWD3 MCM7 RECQL TENT5A ALOX5AP SYK SYNE2 EEF1E1 GCC2 TUBB4B BLVRB IFITM2 SC5D UQCC2 RB1 PTAFR XRCC6 NAAA CCL13 DUT LPP EPHA2 KIFC1 SECTM1 HLA-F GUK1 PDLIM4 MYH10 RACGAP1 GCLC SLC2A1 PDPN MLLT11 SAT2 MARCKS SRSF7 TECR JUND RNF213 TIMM10 RBL1 PLAUR LGMN C21orf58 CDCA4 GAL3ST4 CSTB BRIX1 CASK EIF4EBP1 HNRNPA2B1 HMGN5 MASTL ITGB3BP RAD51C GADD45A CXCL16 IMMT TSC22D1 MICOS13 CXCL1 HNRNPU E2F7 ASF1B IL1RAP CDCA8 HNRNPA0 CTSH ANXA4 SNRPE LPAR6 TUBGCP3 CD9 S100B SLC46A3 CMC2 IGFBP2 DPYSL2 TNFAIP3 RBMX FBXO5 PHLDA1 EDN1 NRP1
